Paper: PMC3619008
Gene lists read by software from the paper's tables and supplementary files (Rummagene). Names were converted to human gene symbols, whatever the organism studied; row order is not kept.

Column: v1.xml-Table_1-Protein_s
Genes (8): BLM FANCA FANCD2 FEN1 MUS81 RAD51D WRN XRCC3
